Source: Rummagene, which extracts columns of genes from supplementary tables. Genes are given as human symbols even where the study used another organism, and not in the table's order.

Genes (22): CD209, CTSS, CTSW, DCTN5, DHFR, ENTPD1, EP300, ERAP1, ERAP2, FAM167A, FCGR2B, FCGR3B, FPR1, GPLD1, ITGB2, KYAT3, LYZ, OAS1, PDCD1, TREX1, VAMP3, VAMP8
Column: cir-24-0164_supplementary_tables_suppsd.xlsx-S2-Unnamed_5; cir-24-0164_supplementary_tables_suppsd.xlsx-S2-Unnamed_6

Genes (45): ALOX5AP, BTN3A2, C3AR1, CD209, CD274, COX17, CPVL, CTLA4, CTSS, CTSW, DBNDD1, DCK, DCTN5, DHFR, DYNLT1, ENTPD1, EP300, ERAP1, ERAP2, FAM167A, FAM216A, FCGR2B, FCGR3B, FPR1, GGH, GNPTAB, GPLD1, GSTCD, IFIT1, ITGB2, KLRD1, KYAT3, LNPEP, LYZ, MARCHF1, MRTO4, OAS1, PDCD1, PSMD11, SH3BP5L, SIGLEC5, TPRKB, TREX1, VAMP3, VAMP8
Column: cir-24-0164_supplementary_tables_suppsd.xlsx-S3-Unnamed_12

Paper: PMC11612627
